Paper: PMC3598925
Source: Rummagene, which extracts columns of genes from supplementary tables. Genes are given as human symbols even where the study used another organism, and not in the table's order.

Column: 1478-811X-11-16-S4.xls-Sheet1-Regulator; 1478-811X-11-16-S4.xls-Sheet2-Supplementary_Table_4_SDEG_Regulators_and_their_effect_on_Cellular_functions_based_on_z-score
Caption: signaling, Fc-gamma mediated phagocytosis in macrophages and monocyte, and IL-8 signaling pathways peaked at **4**  Additional file 4: Table S4Significantly differentially expressed transcriptional regulators and their impact on the cell function in the CDC1551-infected rabbit lungs. List of top TR among the SDEG in the rabbit lungs at 2, 4, 8 and 12 weeks post-infection and their effect on cellular function. The functions were predicted by the z-value calculations based on the expression pattern of the downstream TR in IPA software. A positive z-score indicates activation and negative z-score means inhibition of a respective cellular function. Only z-values greater than +2 or less than -2 were considered significant. Also shown is total number of SDEG regulated by a TR and the p-value that shows the cellular function affected significantly only by CDC1551 infection and not a random effect. The cellular functions were ranked in an ascending fashion (top to bottom) based on the z-score at each time point  Click here for file
Genes (68): KRAS, SMARCB1, EIF4E, CTNNB1, NCAM1, CCL21, ATF3, ACOX1, HSP90B1, MBD4, HEY1, ADM, ANGPT2, LDLR, TFAP2A, MEF2C, SIRT1, EDN1, TCF4, TGFB1, INSR, FBN1, MEF2A, HIF1A, PRKCA, EP400, TNF, STX2, HLF, NFATC2, COMMD1, ETS1, IGF1R, SEL1L, PTPN11, STAT1, MYOCD, CCL13, MMP9, TASP1, ITGAV, HLX, EDNRA, RET, PPARG, CD44, VIM, HNF4A, TRIM24, SLC29A1, ITGB1, ADIPOQ, PPARGC1A, GATA2, DDR1, MYB, MEF2D, SMAD4, CYB5R4, CACNA1C, CCN2, ERBB3, SPARC, HDAC6, SPDEF, EDNRB, WNT3A, PRKG1

Column: 1478-811X-11-16-S8.xls-Sheet1-Supplementary_Table_6_List_of_rabbit_gene_primers_used_in_the_qRT-PCR_experiments
Caption: (n = 3) and three biological replicates of Mtb-infected rabbit lungs at 2, 4, **8**  Additional file 8: Table S6Description of oligonucleotide primers used in the quantitative real time PCR (qPCR) experiments. Gene sequence for primer design was obtained from public data base using the gene IDs provided in column 5. The amplicon size for the all the genes mentioned in the list were between 90 and 250 base pairs  Click here for file
Genes (37): CD80, CCR3, IL18, TLR6, CSF2, IRF1, CD4, GAPDH, STAT6, IL5, CD28, IL4, CRP, PTPRC, CD86, CD36, NFATC4, TLR4, MSR1, CEBPB, GATA3, IL13, CXCR3, IFNG, NOS2, IL1B, IL1R2, IRF4, NOX1, JAK1, CCL11, SOCS5, IL2, IL4R, CAMP, STAT4, CCL2

Column: 1478-811X-11-16-S5.xls-Sheet1-Supplementary_Table_5_qRT-PCR_validation_of_rabbit_microarray_gene_expression_data
Caption: the host immune response were selected for qPCR analysis. As shown in Additional file **5**  Additional file 5: Table S5Validation of microarray gene expression results by quantitative real time PCR (qPCR). Seventeen genes were randomly chosen from the microarray data (MA) corresponding to 2, 4, 8 and 12 weeks post-infection and their expression levels were measured by qPCR method. The qPCR values shown are median and standard error (se) from 3 biological replicate samples at each time point. Expression level of each gene in every sample was calibrated against house-keeping, GAPDH levels. Positive values indicate up-regulation and negative value represents down-regulation  Click here for file
Genes (15): CD28, IL4, CTLA4, IRF1, MSR1, CRP, IL18, NOS2, CD86, CAMP, IL2, IFNG, IL1R1, OLR1, CD80
